Paper: PMC3022918
Gene lists read by software from the paper's tables and supplementary files (Rummagene). Names were converted to human gene symbols, whatever the organism studied; row order is not kept.

Column: 1471-2164-11-712.nxml--Gene
Caption: 208 total exon-exon junctions, were selected to test the new asMIP assay. We identified **1**  asMIP targetsCAMK2D*CLTB*EHBP1*ERC1*FEZ2*MARK4MINK1MLLT4MYH10MYO6TPD52TPM1TPM2TPM3ACTBGAPDHTUBA1B
Genes (12): ACTB AFDN GAPDH MARK4 MINK1 MYH10 MYO6 TPD52 TPM1 TPM2 TPM3 TUBA1B
